Paper: PMC9617300
Gene lists read by software from the paper's tables and supplementary files (Rummagene). Names were converted to human gene symbols, whatever the organism studied; row order is not kept.

Column: 12935_2022_2756_MOESM2_ESM.xlsx-S2-Table_S2_Summary_of_13_recognized_cuproptosis-related_genes; 12935_2022_2756_MOESM2_ESM.xlsx-S3-Table_S3_The_prognostic_values_of_13_PRGs_in_patients_with_OV
Caption: then, a total of 656 OC patients were included in the studies. Additional file **2**  Additional file 2: Table S1. The clinicaopathological factors of the total cohort (TCGA_OV, GSE53963, GSE73614). Table S2. Summary of 13 recognized cuproptosis-related genes. Table S3. The prognostic values of 13 PRGs in patients with OV. Table S4. The activation states of KEGG biological pathways in different cuproptosis subtype by GSVA enrichment analysis. Table S5. Functional annotation of the inter-differentially expressed genes in the three cuproptosis clusters. Table S6. KEGG enrichment analysis of the inter-differentially expressed genes in the three cuproptosis clusters. Table S7. Prognostic analysis of 48 cuproptosis cluster-related genes using a univariate Cox regression model in OV patients. Table S8. The gene name and correlation coefficients after LASSO and multicox analysis for risk signatrure construction. Table S9. The estimated IC50 values for the chemotherapeutic and targeted therapeutic drugs between the two risk groups
Genes (13): ATP7A SLC31A1 DLST FDX1 LIAS PDHA1 LIPT1 DLAT DBT PDHB GCSH ATP7B DLD

Column: 12935_2022_2756_MOESM2_ESM.xlsx-S7-Table_S7_Prognostic_analysis_of_48_cuproptosis_cluster-related_genes_using_a_univariate_Cox_regression_model_in_OV_patients
Genes (48): VEZT NCAPD2 ARHGAP35 VAV2 PLEKHH1 SH3RF1 ZNF180 TOP2A MKI67 HECTD1 MED1 ZNF146 NCOA6 KIF18B VHL ATP2B4 CBR3 BLTP2 ERBB2 CCNYL1 RALGAPB AMMECR1 ASAP2 AKT2 TRAF4 YEATS2 ATRN DHRS13 UPF1 LRRN2 HLA-DQB2 GTSE1 PSMB9 HJURP GPT2 LIG1 MYO18A UTP14C SCRN1 UBR4 NLK ATP9A TEAD1 CKAP2 TLE1 SPAG5 STK35 FARP2

Column: 12935_2022_2756_MOESM2_ESM.xlsx-S8-Table_S8_The_gene_name_and_correlation_coefficients_after_LASSO_and_multicox_analysis_for_risk_signatrure_construction
Genes (13): UPF1 DHRS13 PSMB9 LRRN2 AMMECR1 TEAD1 TLE1 BLTP2 GPT2 PLEKHH1 ZNF146 RALGAPB GTSE1
